Paper: PMC12769668 (part 3 of 5)
Gene lists read by software from the paper's tables and supplementary files (Rummagene). Names were converted to human gene symbols, whatever the organism studied; row order is not kept.

Column: 41467_2025_66625_MOESM4_ESM.xlsx-Fig_5F_MICT-Supplementary_data_for_Figure_5_Training-induced_changes_in_individual_protein_abundance_following_moderate-intensity_continuous_training_MICT; 41467_2025_66625_MOESM4_ESM.xlsx-Fig5F_SIT-Supplementary_data_for_Figure_5_Training-induced_changes_in_individual_protein_abundance_following_sprint-interval_training_SIT; 41467_2025_66625_MOESM4_ESM.xlsx-Fig_6B-Raw_data_for_Figure_6B
Genes (2375): A1BG, A2M, A2ML1, AAMDC, AARS1, AARSD1, AASDHPPT, ABCB7, ABCC6, ABCD3, ABCE1, ABCF1, ABCF3, ABHD10, ABHD11, ABHD14B, ABHD16A, ABHD5, ABI3BP, ABLIM1, ABLIM2, ACAA1, ACAA2, ACACB, ACAD8, ACAD9, ACADM, ACADS, ACADSB, ACADVL, ACAT1, ACIN1, ACO1, ACO2, ACOT1, ACOT13, ACOT2, ACOT9, ACOX1, ACP1, ACSF2, ACSF3, ACSL1, ACSL3, ACSS1, ACSS2, ACSS3, ACTA1, ACTA2, ACTB, ACTC1, ACTN1, ACTN2, ACTN3, ACTN4, ACTR10, ACTR1A, ACTR1B, ACTR2, ACTR3, ACY1, ACYP2, ADD1, ADH1B, ADH1C, ADH5, ADHFE1, ADI1, ADIPOQ, ADK, ADPRHL1, ADPRS, ADRM1, ADSL, ADSS1, AFG3L2, AGK, AGL, AGMAT, AGO2, AGRN, AGT, AHCY, AHCYL1, AHCYL2, AHNAK, AHSA1, AHSG, AIFM1, AIMP1, AIMP2, AK1, AK2, AK3, AK4, AKAP1, AKR1A1, AKR1B1, AKR1C2, AKR1C3, AKR7A2, AKT2, ALAD, ALB, ALDH16A1, ALDH1A1, ALDH1B1, ALDH1L1, ALDH2, ALDH3A1, ALDH3A2, ALDH4A1, ALDH5A1, ALDH6A1, ALDH7A1, ALDH9A1, ALDOA, ALDOC, ALOX12B, ALOXE3, ALPK3, ALYREF, AMBP, AMPD1, ANK1, ANK2, ANK3, ANKRD1, ANKRD2, ANP32A, ANP32B, ANXA1, ANXA11, ANXA2, ANXA3, ANXA4, ANXA5, ANXA6, ANXA7, AOC3, AP1B1, AP1G1, AP1M1, AP1S2, AP2A1, AP2A2, AP2B1, AP2M1, AP2S1, APCS, APEH, APEX1, APIP, APOA1, APOA2, APOA4, APOB, APOBEC2, APOC1, APOC3, APOD, APOE, APOH, APOL2, APOM, APOO, APOOL, APPL1, APRT, ARCN1, ARF4, ARF6, ARFIP1, ARG1, ARHGAP1, ARHGAP17, ARHGDIA, ARHGDIB, ARIH2, ARL1, ARL3, ARL6IP5, ARMC1, ARMCX3, ARPC1A, ARPC1B, ARPC2, ARPC3, ARPC4, ARPC5, ARPC5L, ARPP19, ART3, ASAH1, ASB2, ASMTL, ASPA, ASPH, ASPN, ASPRV1, ASS1, ATAD1, ATAD3A, ATG7, ATIC, ATL2, ATL3, ATOX1, ATP1A1, ATP1A2, ATP1B1, ATP1B4, ATP2A1, ATP2A2, ATP2A3, ATP2B1, ATP2B4, ATP5F1A, ATP5F1B, ATP5F1C, ATP5F1D, ATP5IF1, ATP5ME, ATP5MF, ATP5MG, ATP5MJ, ATP5MK, ATP5PB, ATP5PD, ATP5PF, ATP5PO, ATP6V1A, ATP6V1B2, ATP6V1E1, ATP6V1G1, ATPAF1, ATPAF2, AUH, AZGP1, B2M, BACC1, BAG2, BAG3, BAG6, BANF1, BCAM, BCAP29, BCAP31, BCAS2, BCAT2, BCCIP, BCKDHA, BCKDHB, BCKDK, BCL2, BCL2L13, BCS1L, BDH1, BDH2, BGN, BIN1, BKGD, BLMH, BLVRA, BLVRB, BNIP3, BOLA2, BPGM, BPHL, BSG, BTF3, BTF3L4, BZW1, BZW2, C10orf71, C19orf12, C1QA, C1QB, C1QBP, C1R, C3, C4A, C4B, C4BPA, C4orf54, C5, C8B, C8G, C9, CA1, CA2, CA3, CAB39, CACNA1S, CACNA2D1, CACNB1, CACNG1, CACYBP, CALD1, CALML3, CALML5, CALR, CALU, CAMK2A, CAMK2B, CAMK2D, CAMK2G, CAND1, CAND2, CANX, CAP1, CAP2, CAPG, CAPN1, CAPN2, CAPN3, CAPNS1, CAPNS2, CAPRIN1, CAPZA1, CAPZA2, CAPZB, CARD19, CARNS1, CARS1, CARS2, CASP14, CASQ1, CASQ2, CAST, CAT, CAV1, CAVIN1, CAVIN2, CAVIN3, CAVIN4, CBFB, CBR1, CBR4, CBX3, CC2D1A, CCAR2, CCDC124, CCDC22, CCDC47, CCDC51, CCT2, CCT3, CCT4, CCT5, CCT6A, CCT7, CCT8, CD2AP, CD34, CD36, CD38, CD44, CD59, CD9, CD93, CDC37, CDC42, CDH13, CDH5, CDIPT, CDK5RAP3, CDKN1B, CDSN, CDV3, CEBPZOS, CELF1, CENPV, CES2, CFB, CFH, CFL1, CFL2, CHCHD3, CHDH, CHID1, CHMP1B, CHMP2A, CHMP4B, CHP1, CIAPIN1, CILP, CIRBP, CISD1, CISD3, CKAP4, CKB, CKM, CKMT1A, CKMT2, CLASP2, CLEC3B, CLIC1, CLIC4, CLIC5, CLIP1, CLNS1A, CLPB, CLPX, CLTB, CLTC, CLU, CLUH, CLYBL, CMA1, CMAS, CMBL, CMC1, CMC2, CMPK1, CMYA5, CNDP2, CNN1, CNOT12, COA3, COA6, COASY, COBL, COL12A1, COL14A1, COL15A1, COL18A1, COL1A1, COL1A2, COL3A1, COL4A1, COL4A2, COL6A1, COL6A2, COL6A3, COMT, COMTD1, COPA, COPB1, COPB2, COPE, COPG1, COPS2, COPS3, COPS4, COPS5, COPS6, COPS7A, COPS8, COQ10A, COQ3, COQ5, COQ6, COQ7, COQ8A, COQ9, CORO1B, CORO1C, CORO6, COX15, COX19, COX20, COX4I1, COX5A, COX5B, COX6A2, COX6B1, COX6C, COX7A1, COX7A2, COX7A2L, COX8A, COXFA4, CP, CPA3, CPNE1, CPNE3, CPOX, CPPED1, CPT1B, CPT2, CPVL, CRADD, CRAT, CRBN, CRIP1, CRIP2, CRK, CRKL, CRYAB, CRYL1, CRYM, CRYZ, CS, CSDE1, CSE1L, CSNK1A1, CSNK2A1, CSRP1, CSRP3, CST3, CSTA, CSTB, CTBP1, CTNNA1, CTNNB1, CTNND1, CTSB, CTSD, CTSG, CTSZ, CTTN, CUL1, CUL2, CUL3, CUL4A, CUL5, CUTC, CYB5B, CYB5R1, CYB5R3, CYBRD1, CYC1, CYCS, CYFIP1, CYRIB, CZIB, D2HGDH, DAG1, DAP3, DARS1, DARS2, DAZAP1, DBI, DBNL, DBT, DCAF6, DCAF8, DCD, DCN, DCPH1, DCPS, DCTN1, DCTN2, DCTN3, DCTN4, DCUN1D1, DCXR, DDAH1, DDAH2, DDB1, DDOST, DDT, DDX1, DDX17, DDX19A, DDX39B, DDX3X, DDX6, DECR1, DENR, DEPTOR, DERL1, DES, DFFA, DGLUCY, DHCR24, DHODH, DHRS4, DHRS7, DHRS7B, DHRS7C, DHTKD1, DHX15, DHX9, DIABLO, DIAPH1, DIP2C, DLAT, DLD, DLST, DMAC2L, DMD, DMKN, DNAJA2, DNAJA3, DNAJA4, DNAJB2, DNAJB4, DNAJB5, DNAJC11, DNAJC13, DNAJC19, DNM1L, DNM2, DNPEP, DNPH1, DOP1B, DPM1, DPP3, DPP9, DPT, DPYSL2, DPYSL3, DRG1, DRG2, DSC1, DSC3, DSG1, DSP, DSTN, DTNA, DUSP23, DUSP28, DUSP29, DUSP3, DYNC1H1, DYNC1I2, DYNC1LI1, DYNLL1, DYNLL2, DYNLT1, DYSF, EARS2, ECH1, ECHDC1, ECHDC2, ECHDC3, ECHS1, ECI1, ECI2, ECM1, ECPAS, EDC4, EDF1, EEA1, EEF1A2, EEF1B2, EEF1D, EEF1G, EEF2, EFHD1, EFL1, EFTUD2, EGFLAM, EHBP1L1, EHD1, EHD2, EHD3, EHD4, EIF1, EIF2A, EIF2B1, EIF2B2, EIF2B3, EIF2S1, EIF2S2, EIF3A, EIF3B, EIF3C, EIF3D, EIF3E, EIF3F, EIF3G, EIF3I, EIF3J, EIF3K, EIF3L, EIF3M, EIF4A1, EIF4A2, EIF4A3, EIF4B, EIF4E, EIF4G1, EIF4G2, EIF4H, EIF5, EIF5A, EIF5B, EIF6, ELANE, ELOB, ELOC, EMC1, EMC10, EMC3, EMC7, EMC8, EMD, EMILIN1, EML1, ENDOD1, ENDOG, ENO1, ENO2, ENO3, ENOPH1, ENSA, ENY2, EPB41, EPB41L2, EPB42, EPDR1, EPHX1, EPHX2, EPM2A, EPM2AIP1, EPN1, EPPK1, EPRS1, EPS15L1, ERAP1, ERGIC1, ERH, ERLIN2, ERP29, ERP44, ESD, ESYT1, ESYT2, ETF1, ETFA, ETFB, ETFDH, ETFRF1, ETHE1, EVPL, EZR, F13A1, F2, FABP3, FABP4, FABP5, FAF1, FAH, FAHD1, FAHD2A, FAM114A2, FAM120A, FAM162A, FARSA, FARSB, FASN, FASTKD2, FASTKD4, FAU, FBLN1, FBLN2, FBLN5, FBN1, FBP2, FBXO7, FDPS, FECH, FEN1, FERMT2, FGA, FGB, FGG, FH, FHL1, FHL3, FHOD1, FIS1, FITM1, FKBP1A, FKBP2, FKBP3, FKBP4, FKBP5, FKBP9, FLII, FLNA, FLNB, FLNC, FLOT1, FLOT2, FMC1, FN1, FN3K, FN3KRP, FNTA, FSCN1, FSD2, FTH1, FTL, FUBP1, FUNDC2, FXN, FXR1, FYCO1, G3BP1, G3BP2, G6PD, GAA, GABARAPL2, GADD45GIP1, GALK1, GALM, GAMT, GANAB, GAPDH, GARS1, GART, GATM, GBE1, GC, GCDH, GCLC, GCLM, GCN1, GDE1, GDI1, GDI2, GET3, GFM1, GFUS, GGCT, GGT5, GHITM, GLO1, GLOD4, GLRX, GLRX3, GLRX5, GLTP, GLUD1, GLUL, GMPR, GMPR2, GMPS, GNA11, GNAI2, GNAS, GNB2, GNG12, GNPDA1, GOSR2, GOT1, GOT2, GPAT3, GPC1, GPD1, GPD1L, GPD2, GPI, GPS1, GPT, GPT2, GPX1, GPX3, GPX4, GRB2, GRHPR, GRPEL1, GSDMA, GSN, GSPT1, GSR, GSS, GSTK1, GSTM1, GSTM2, GSTM3, GSTO1, GSTP1, GSTT1, GSTZ1, GTF2I, GYG1, GYS1, H1-0, H1-10, H1-2, H1-5, H2AC21, H3-7, H4C1, H6PD, HACD1, HACL2, HADH, HADHA, HADHB, HAGH, HAL, HARS1, HAX1, HBA1, HBB, HBD, HBG1, HBG2, HBS1L, HCCS, HDDC2, HDDC3, HDGF, HDHD2, HDHD5, HDLBP, HEBP2, HECTD1, HHATL, HIBADH, HIBCH, HIGD1A, HIKESHI, HINT1, HINT2, HINT3, HK1, HK2, HLA-A, HLA-B, HLA-DRA, HLA-DRB1, HMBS, HMGB1, HMGB2, HMGCL, HMGCS2, HMOX1, HNRNPA1, HNRNPA2B1, HNRNPA3, HNRNPAB, HNRNPC, HNRNPD, HNRNPDL, HNRNPF, HNRNPH1, HNRNPH2, HNRNPH3, HNRNPK, HNRNPL, HNRNPM, HNRNPR, HNRNPU, HNRNPUL1, HOMER1, HOMER3, HP, HP1BP3, HPRT1, HPX, HRAS, HRC, HRG, HSCB, HSD17B10, HSD17B12, HSD17B4, HSD17B8, HSDL1, HSDL2, HSP90AA1, HSP90AB1, HSP90B1, HSPA1L, HSPA2, HSPA4, HSPA5, HSPA8, HSPA9, HSPB1, HSPB2, HSPB3, HSPB6, HSPB7, HSPB8, HSPBP1, HSPD1, HSPE1, HSPG2, HSPH1, HTATSF1, HUWE1, HYOU1, HYPK, IAH1, IARS1, IARS2, IBA57, IDE, IDH1, IDH2, IDH3A, IDH3B, IDH3G, IDI1, IDI2, IGBP1, IGFBP5, IGFN1, IL18, IL36G, ILF2, ILF3, ILK, IMMT, IMPA1, IMPA2, IMPACT, IMPDH2, IPO5, IPO7, IQGAP1, ISCA2, ISOC1, ISOC2, IST1, ITGA1, ITGA6, ITGA7, ITGB1, ITIH1, ITIH2, ITIH3, ITIH4, ITIH5, IVD, IVL, JAGN1, JPH1, JPH2, JPT1, JPT2, JSRP1, JUP, KANK2, KARS1, KCTD12, KGD4, KHDRBS1, KHSRP, KIF5B, KLHL31, KLHL34, KLHL40, KLHL41, KLK10, KLK7, KNG1, KPLCE, KPNA3, KPNA4, KPNA6, KPNB1, KPRP, KRT13, KRT78, KRT80, KTN1, KYAT1, L2HGDH, LACTB, LACTB2, LAMA2, LAMA4, LAMA5, LAMB1, LAMB2, LAMC1, LAMP2, LAMTOR3, LANCL1, LANCL2, LAP3, LARP1, LARS1, LASP1, LCMT1, LCN1, LDB3, LDHA, LDHB, LDHD, LETM1, LGALS1, LGALS3, LGALS3BP, LGALS7, LGALSL, LHPP, LIMCH1, LMAN1, LMAN2, LMCD1, LMNA, LMNB1, LMNB2, LMO7, LMOD1, LMOD2, LMOD3, LONP1, LPCAT3, LPP, LRG1, LRPAP1, LRPPRC, LRRC14B, LRRC2, LRRC20, LRRC32, LRRC39, LRRC47, LSM3, LSM6, LSM8, LSMEM2, LSS, LTA4H, LTF, LUM, LYPLA1, LYPLAL1, LYRM7, LYST, LYZ, LZIC, MACROD1, MACROH2A1, MAGED2, MAGT1, MAIP1, MAN2C1, MANF, MAOA, MAOB, MAP2K1, MAP2K2, MAP2K3, MAP2K4, MAP2K6, MAP3K20, MAP4, MAPK1, MAPK12, MAPK14, MAPK3, MAPRE1, MAPRE2, MAPT, MARCHF5, MARCKS, MARS1, MAT2A, MAT2B, MATR3, MAVS, MB, MBNL1, MCAM, MCCC1, MCCC2, MCEE, MCTS1, MCU, MDH1, MDH2, MDP1, ME1, ME2, MECP2, MECR, MEIOC, MEMO1, METAP2, MFAP4, MFAP5, MFGE8, MFN2, MGLL, MGST2, MGST3, MIA3, MICOS13, MICU1, MICU2, MIF, MIMS1, MIPEP, MIX23, MLEC, MLIP, MLYCD, MMAA, MMAB, MME, MMUT, MOCS2, MOGS, MPC1, MPC2, MPI, MPST, MRC2, MRPL11, MRPL12, MRPL13, MRPL14, MRPL15, MRPL16, MRPL17, MRPL18, MRPL19, MRPL2, MRPL20, MRPL22, MRPL23, MRPL24, MRPL28, MRPL30, MRPL32, MRPL37, MRPL39, MRPL4, MRPL41, MRPL44, MRPL45, MRPL46, MRPL49, MRPL55, MRPL9, MRPS11, MRPS14, MRPS15, MRPS16, MRPS18B, MRPS2, MRPS22, MRPS23, MRPS25, MRPS26, MRPS27, MRPS28, MRPS31, MRPS34, MRPS35, MRPS5, MRPS7, MRPS9, MRRF, MSI2, MSN, MSRB2, MT-ATP6, MT-ATP8, MT-CO1, MT-CO2, MT-CO3, MT-CYB, MT-ND1, MT-ND2, MT-ND4, MT-ND5, MT-ND6, MTAP, MTARC2, MTCH2, MTFP1, MTFR1L, MTHFD1, MTHFS, MTM1, MTPN, MTX1, MTX2, MUSTN1, MYADM, MYBPC1, MYBPC2, MYBPH, MYDGF, MYH1, MYH10, MYH11, MYH13, MYH14, MYH2, MYH3, MYH4, MYH6, MYH7, MYH7B, MYH8, MYH9, MYL1, MYL11, MYL2, MYL3, MYL4, MYL5, MYL6, MYL6B, MYL9, MYLK, MYLK2, MYO18A, MYO18B, MYO1C, MYOCD, MYOF, MYOM1, MYOM2, MYOM3, MYORG, MYOT, MYOZ1, MYOZ2, MYOZ3, MYPN, NAA10, NAA15, NAA50, NACA, NADK2, NAE1, NAGK, NAMPT, NANS, NAP1L1, NAP1L4, NAPA, NAPG, NAPRT, NARS1, NAXD, NAXE, NCALD, NCCRP1, NCEH1, NCKAP1, NDRG2, NDUFA1, NDUFA10, NDUFA11, NDUFA12, NDUFA13, NDUFA2, NDUFA3, NDUFA5, NDUFA6, NDUFA7, NDUFA8, NDUFA9, NDUFAB1, NDUFAF2, NDUFAF3, NDUFAF4, NDUFAF6, NDUFAF7, NDUFB1, NDUFB10, NDUFB11, NDUFB3, NDUFB4, NDUFB5, NDUFB6, NDUFB7, NDUFB8, NDUFB9, NDUFC2, NDUFS1, NDUFS2, NDUFS3, NDUFS4, NDUFS5, NDUFS6, NDUFS7, NDUFS8, NDUFV1, NDUFV2, NDUFV3, NEB, NEDD8, NEK7, NEK9, NES, NEURL1, NEXN, NHLRC2, NIBAN1, NIBAN2, NID1, NID2, NIF3L1, NIPSNAP2, NIPSNAP3A, NIPSNAP3B, NIT1, NIT2, NLN, NLRX1, NME1, NME2, NMNAT3, NMT1, NNMT, NNT, NOL3, NONO, NOS1, NPC2, NPEPL1, NPEPPS, NPLOC4, NPM1, NQO2, NRAP, NRDC, NSF, NSFL1C, NT5C, NT5C1A, NT5C3A, NT5DC3, NTMT1, NTPCR, NUBP1, NUBPL, NUCB1, NUCLEOLIN, NUDCD2, NUDT16, NUDT19, NUDT21, NUDT3, NUDT9, NUMA1, NUP155, NUTF2, NXN, OBSCN, OCIAD1, OGDH, OGN, OLA1, OPA1, OPA3, OPLAH, OPTN, ORM1, ORM2, OSBP, OSBPL1A, OTUB1, OXA1L, OXCT1, OXSR1, P4HB, PA2G4, PABPC1, PABPC4, PACSIN3, PADI2, PAFAH1B1, PAFAH1B2, PAFAH1B3, PAICS, PAIP1, PAK1, PAK2, PALLD, PALMD, PANK4, PARK7, PARL, PARP1, PARVA, PARVB, PBXIP1, PC, PCBD1, PCBD2, PCBP1, PCBP2, PCCA, PCCB, PCMT1, PCNP, PCYOX1, PCYT1A, PCYT2, PDAP1, PDCD5, PDCD6, PDCD6IP, PDF, PDHA1, PDHB, PDHX, PDIA3, PDIA4, PDIA6, PDK1, PDK2, PDK4, PDLIM1, PDLIM3, PDLIM5, PDLIM7, PDP1, PDPR, PDXK, PEBP1, PECAM1, PELO, PEPD, PERM1, PET100, PFDN1, PFDN2, PFDN4, PFDN5, PFDN6, PFKFB1, PFKFB2, PFKL, PFKM, PFN1, PFN2, PGAM1, PGAM2, PGAM5, PGD, PGK1, PGK2, PGLS, PGM1, PGM2, PGM2L1, PGM5, PGP, PGPEP1, PGRMC1, PGRMC2, PHB1, PHB2, PHKA1, PHKA2, PHKB, PHKG1, PHPT1, PHYKPL, PICALM, PIGK, PIGR, PIN1, PIN4, PIP, PIP4K2B, PITHD1, PITPNA, PITPNB, PITRM1, PKLR, PKM, PKP1, PKP3, PLA2G4C, PLAA, PLCD4, PLEC, PLG, PLGRKT, PLIN1, PLIN2, PLIN3, PLIN4, PLIN5, PLN, PLPBP, PLS3, PLXDC2, PMPCA, PMPCB, PNKD, PNP, PNPO, PNPT1, POF1B, POFUT1, POR, POSTN, POTEF, POTEI, PPA1, PPA2, PPBP, PPIA, PPIB, PPIC, PPIF, PPIH, PPIL1, PPIL3, PPL, PPM1A, PPM1B, PPP1CA, PPP1CB, PPP1R12A, PPP1R12B, PPP1R14B, PPP1R1A, PPP1R2, PPP1R27, PPP1R3A, PPP1R7, PPP2R1A, PPP2R2A, PPP2R3A, PPP2R5A, PPP2R5D, PPP3CA, PPP3CB, PPP3R1, PPP5C, PPP6C, PPTC7, PRCP, PRDX1, PRDX2, PRDX3, PRDX4, PRDX5, PRDX6, PREB, PRELP, PREP, PRKAA2, PRKAB2, PRKACA, PRKACB, PRKAG1, PRKAR1A, PRKAR2A, PRKCQ, PRKCSH, PRKDC, PRKG1, PRKRA, PRMT1, PRMT5, PROB1, PRPF19, PRPF8, PRPS1, PRPSAP1, PRPSAP2, PRR33, PRRC1, PRUNE1, PRXL2A, PSAP, PSIP1, PSMA1, PSMA2, PSMA3, PSMA4, PSMA5, PSMA6, PSMA7, PSMB1, PSMB2, PSMB3, PSMB4, PSMB5, PSMB6, PSMB7, PSMC1, PSMC2, PSMC3, PSMC4, PSMC5, PSMC6, PSMD1, PSMD10, PSMD11, PSMD12, PSMD13, PSMD14, PSMD2, PSMD3, PSMD4, PSMD5, PSMD6, PSMD7, PSMD8, PSME1, PSME2, PSMF1, PSPC1, PTBP1, PTCD3, PTER, PTGES2, PTGR1, PTGR2, PTGR3, PTK2, PTMS, PTPA, PTPMT1, PTPN11, PTPRM, PTRH2, PTRHD1, PUDP, PUF60, PURA, PURB, PVALB, PYCARD, PYGB, PYGL, PYGM, QARS1, QDPR, RAB10, RAB11B, RAB12, RAB13, RAB14, RAB18, RAB1A, RAB1B, RAB21, RAB24, RAB2A, RAB5A, RAB5B, RAB5C, RAB6A, RAB7A, RAB8B, RABEP1, RABGGTA, RABL3, RAC1, RACK1, RAD21, RAD23A, RAD23B, RAE1, RALA, RALY, RAN, RANBP1, RANGAP1, RAP1A, RAP1B, RAP2C, RARS1, RBBP4, RBKS, RBM3, RBM39, RBM8A, RBMX, RBP4, RCN1, RCN2, RCSD1, RDH13, RDH14, RDX, REEP5, RER1, RGN, RHOA, RHOT1, RIDA, RMDN1, RNF114, RNF123, RNF14, RNH1, RNPEP, ROMO1, RPA1, RPIA, RPL10, RPL10A, RPL11, RPL12, RPL13, RPL13A, RPL14, RPL15, RPL17, RPL18, RPL18A, RPL19, RPL21, RPL22, RPL23, RPL23A, RPL24, RPL26, RPL27, RPL27A, RPL28, RPL29, RPL3, RPL30, RPL31, RPL32, RPL34, RPL35, RPL35A, RPL37A, RPL38, RPL3L, RPL4, RPL5, RPL6, RPL7, RPL7A, RPL8, RPL9, RPLP0, RPLP1, RPLP2, RPN1, RPN2, RPS10, RPS11, RPS12, RPS13, RPS14, RPS15, RPS15A, RPS16, RPS17, RPS18, RPS19, RPS2, RPS20, RPS21, RPS23, RPS24, RPS25, RPS26, RPS27, RPS27L, RPS28, RPS29, RPS3, RPS3A, RPS4X, RPS5, RPS6, RPS6KA3, RPS7, RPS8, RPS9, RPSA, RRAD, RRAS, RRAS2, RRBP1, RRM2B, RSU1, RTCA, RTCB, RTN2, RTN3, RTN4, RTN4IP1, RTRAF, RUVBL1, RUVBL2, RYR1, S100A1, S100A10, S100A11, S100A13, S100A14, S100A16, S100A4, S100A6, S100A7, S100A8, S100A9, SAA4, SACM1L, SAE1, SAFB, SAMHD1, SAMM50, SAR1A, SAR1B, SARS1, SARS2, SART3, SBDS, SBSN, SCAMP3, SCARB2, SCCPDH, SCFD1, SCFD2, SCO1, SCP2, SCRN2, SCRN3, SDHA, SDHB, SDHC, SDHD, SDR39U1, SEC11A, SEC22B, SEC23A, SEC24C, SEC31A, SEC61A1, SEC62, SELENBP1, SELENOW, SENP8, SEPTIN11, SEPTIN2, SEPTIN7, SEPTIN9, SERBP1, SERPINA1, SERPINA12, SERPINA3, SERPINA4, SERPINB1, SERPINB12, SERPINB2, SERPINB3, SERPINB4, SERPINB5, SERPINB6, SERPINB8, SERPINC1, SERPIND1, SERPINF1, SERPINF2, SERPING1, SERPINH1, SESN1, SET, SF3A3, SF3B1, SFN, SFPQ, SFXN1, SFXN4, SGCA, SGCB, SGCD, SGCG, SGTA, SH3BGR, SH3BGRL, SH3BGRL3, SH3GL1, SH3GLB1, SH3GLB2, SH3KBP1, SHMT1, SHMT2, SIRT2, SIRT3, SIRT5, SKIC2, SKIC8, SKP1, SLC16A1, SLC16A3, SLC1A4, SLC25A11, SLC25A12, SLC25A20, SLC25A24, SLC25A3, SLC25A4, SLC25A46, SLC25A5, SLC25A6, SLC27A1, SLC2A1, SLC2A4, SLC35A4, SLC37A4, SLC44A2, SLC4A1, SLC75A1, SLIRP, SLMAP, SMAP1, SMC1A, SMDT1, SMIM20, SMPX, SMTN, SMTNL1, SMTNL2, SMYD1, SMYD5, SNCA, SND1, SNRNP200, SNRNP70, SNRPA, SNRPA1, SNRPD1, SNRPD2, SNRPD3, SNRPE, SNTA1, SNTB1, SNTB2, SNU13, SNX12, SNX17, SNX2, SNX3, SOD1, SOD2, SOD3, SORBS1, SORBS2, SORBS3, SORD, SPAG7, SPAG9, SPATA20, SPCS2, SPEG, SPG7, SPR, SPRYD4, SPTA1, SPTAN1, SPTB, SPTBN1, SQOR, SRI, SRL, SRM, SRP14, SRP9, SRPRA, SRPRB, SRSF1, SRSF2, SRSF3, SRSF6, SRSF7, SRSF9, SSBP1, SSR1, SSR3, SSR4, ST13, STAC3, STAT1, STAT3, STAT5B, STBD1, STIM1, STIP1, STMN1, STOM, STOML2, STRAP, STRN, STRN3, STT3A, STT3B, STUB1, STX4, STXBP3, STYXL2, SUB1, SUCLA2, SUCLG1, SUCLG2, SULT2B1, SUMO2, SUN1, SUN2, SUOX, SUPV3L1, SURF1, SURF4, SVIL, SYAP1, SYNC, SYNCRIP, SYNE2, SYNJ2BP, SYNM, SYNPO, SYNPO2, SYNPO2L, SYPL1, SYPL2, TACC2, TACO1, TAGLN, TAGLN2, TALDO1, TANGO2, TAP1, TAPT1, TARDBP, TARS1, TARS3, TATDN1, TBC1D17, TBCA, TBCB, TBCC, TCAP, TCP1, TECR, TF, TFAM, TFG, TFRC, TGFBI, TGM1, TGM2, TGM3, TGM5, THAP4, THBS1, THBS4, THEM6, THOP1, THRAP3, TIGAR, TIMCC, TIMM10, TIMM13, TIMM17B, TIMM21, TIMM29, TIMM44, TIMM50, TIMM9, TIMMDC1, TINAGL1, TIPRL, TJP1, TKFC, TKT, TLN1, TLN2, TM9SF4, TMA7, TMCO1, TMED1, TMED10, TMED2, TMED4, TMED5, TMED9, TMEM109, TMEM11, TMEM126A, TMEM143, TMEM14C, TMEM167A, TMEM177, TMEM205, TMEM38A, TMEM38B, TMEM43, TMEM65, TMEM70, TMLHE, TMOD1, TMOD3, TMOD4, TMPO, TMSB4X, TMT1A, TMX2, TMX3, TMX4, TNNC1, TNNC2, TNNI1, TNNI2, TNNI3, TNNT1, TNNT3, TNPO1, TNS1, TNXB, TOGARAM2, TOLLIP, TOM1, TOMM22, TOMM40, TOMM40L, TOMM7, TOMM70, TOR1AIP1, TP53RK, TPD52L2, TPI1, TPM1, TPM2, TPM3, TPM4, TPP1, TPP2, TPPP3, TPT1, TRA2B, TRAP1, TRDN, TREX2, TRIM29, TRIM54, TRIM72, TRIP10, TRIP11, TRMT10C, TSFM, TSG101, TSLIG1, TSLIG3A, TSLIG3B, TSN, TSPO, TST, TTN, TTR, TUBA1A, TUBA4A, TUBA8, TUBB, TUBB2A, TUBB4B, TUBB6, TUFM, TWF2, TXLNB, TXN, TXN2, TXNDC12, TXNDC17, TXNDC5, TXNL1, TXNRD1, TXNRD2, TYMP, UBA1, UBA6, UBAC1, UBAP2L, UBE2D1, UBE2D3, UBE2F, UBE2G1, UBE2H, UBE2I, UBE2K, UBE2L3, UBE2M, UBE2N, UBE2O, UBE2V1, UBE2V2, UBE3A, UBE3C, UBL4A, UBL5, UBQLN1, UBR2, UBR3, UBR4, UBXN1, UCHL1, UCHL3, UCHL5, UFC1, UFD1, UFL1, UGGT1, UGP2, ULK3, UNC45B, UQCC1, UQCC2, UQCC5, UQCR10, UQCR11, UQCRB, UQCRC1, UQCRC2, UQCRFS1, UQCRH, UQCRQ, UROD, USO1, USP13, USP14, USP15, USP24, USP5, USP7, USP9X, UTRN, VAMP3, VAPA, VAPB, VARS1, VASP, VAT1, VBP1, VCAN, VCL, VCP, VDAC1, VDAC2, VDAC3, VIM, VKORC1L1, VPS13C, VPS25, VPS26A, VPS28, VPS35, VPS36, VPS37C, VPS4A, VPS4B, VTA1, VTN, VWA1, VWA8, VWF, WARS1, WBP2, WDR1, WDR19, WDR77, WIPI1, XIRP1, XIRP2, XPNPEP1, XPO1, XRCC5, XRCC6, YARS1, YARS2, YBX1, YBX3, YKT6, YOD1, YWHAB, YWHAE, YWHAG, YWHAH, YWHAQ, YWHAZ, ZC3H15, ZG16B, ZW10, ZYX
